Gene lists read by software from the paper's tables and supplementary files (Rummagene). Names were converted to human gene symbols, whatever the organism studied; row order is not kept.

Genes (10): A4GALT, FBXO3, GAPDH, PCK2, PEPC, PLK3, RPE, RPIA, TPI1, TXK
Column: ssq046.nxml--Gene_definition
Caption: (SBP), fructose-1,6-bisphosphatase (FBP), triosephosphate isomerase (TPI), phosphoribulokinase (PRK), and ribulose bisphosphate carboxylase (Rubisco), etc. (**Table 4**)  Transcription Levels of DGs Involved in Carbon Fixation PathwaysAHPHPLMPLLPLBLP

Paper: PMC2993235
